Gene lists read by software from the paper's tables and supplementary files (Rummagene). Names were converted to human gene symbols, whatever the organism studied; row order is not kept.

Genes (276): ADAM17 ADAR ADM AHR AIF1 AKAP13 ANP32B ANP32E ANXA1 ANXA5 ARF4 ARF6 ARHGDIA ARHGEF1 ARHGEF3 ASAH1 ATF3 ATF4 ATOX1 BCL11B BCL2A1 BCLAF1 BID BIRC3 BTG1 BTG2 C5AR1 CALR CARD16 CASP4 CAST CCL3 CCL5 CCND2 CCR7 CD14 CD160 CD2 CD27 CD38 CD3E CD3G CD40 CD44 CD70 CD74 CDC42 CDK11B CEBPB CFL1 CFLAR CIB1 CITED2 CLEC7A CLPTM1L CLU CORO1A CPEB4 CRIP1 CSRNP1 CST3 CSTA CTSC CTSD CTSL CX3CR1 CXCL10 CXCR4 CYCS CYP1B1 DAD1 DDIT3 DDIT4 DDX3X DDX5 DIP2A DNAJA1 DNAJB6 DNMT1 DUSP1 DUSP6 DYNLL1 EAF2 EGR1 EIF2AK2 EIF5A ENO1 ERN1 ERP29 EVI2B FCER1G FKBP8 FLNA FLT3LG FOXP1 G0S2 GABARAP GADD45B GAPDH GNAI2 GPX1 GPX4 GRN GSTP1 GZMA GZMB GZMH GZMK GZMM HCLS1 HERPUD1 HIF1A HIGD2A HINT1 HMGB1 HMGB2 HNRNPK HSP90AB1 HSP90B1 HSPA5 HSPB1 HSPD1 HSPE1 IER3 IFI16 IFI27 IFI27L2 IFI6 IFIT2 IFIT3 IFNA2 IFNB1 IFNG IKZF3 IL1B IL6 IL7R IRF1 IRF7 ITGB1 ITGB2 ITM2C JTB JUN KLF4 LCK LDHA LGALS1 LGALS3 LMNA LY96 LYN MCL1 MDM4 MEF2C MIF MNDA MTDH MX1 MYC MYDGF MZB1 NACA NCF1 NDUFA13 NFKB1 NFKBIA NFKBID NLRP3 NPM1 NR4A2 P4HB PA2G4 PARK7 PDIA3 PELI1 PHLDA1 PIM1 PIM2 PIM3 PKM PLAC8 PLK3 PLSCR1 PMAIP1 PPP1CA PPP1R15A PPP2CA PRDX5 PRELID1 PRF1 PRKCB PRMT2 PTGS2 PTMA PTPN6 PTPRC PYCARD RBM25 RGCC RHOA RHOB RIPK2 RNF130 RPL10 RPL11 RPL26 RPS27A RPS27L RPS3 RPS3A RPS6 RPS7 RSL1D1 RYBP S100A8 S100A9 SAP18 SDF2L1 SEPTIN7 SERBP1 SERPINB2 SERPINB9 SET SETX SFPQ SGK1 SH3GLB1 SHISA5 SKIL SLC25A5 SLC25A6 SLTM SOCS3 SOD1 SOD2 SON SP100 SPI1 SQSTM1 SRGN STAT1 STK17A STK17B STK4 TAX1BP1 TCF7L2 TCL1A TGFB1 TIMP1 TMBIM6 TNF TNFAIP3 TNFRSF1B TNFSF10 TOP1 TPT1 TSC22D3 TSPO TXNDC5 TXNIP TYROBP UBA52 UBB UBC UBE2D3 UCP2 XAF1 XBP1 YME1L1 YWHAB YWHAE YWHAQ YWHAZ ZFP36 ZFP36L1
Column: mmc13.xlsx-Programmed_cell_death-Unnamed_0; mmc16.xlsx-Programmed_cell_death-Unnamed_0; mmc14.xlsx-Programmed_cell_death-Unnamed_0; mmc15.xlsx-Programmed_cell_death-Unnamed_0

Genes (13): ALG5 DAD1 DDOST DERL3 KRTCAP2 LMAN1 MGAT4A OST4 OSTC RPN1 RPN2 TMEM258 UBE2J1
Column: mmc13.xlsx-Protein_N-linked_glycosylation-Unnamed_0; mmc16.xlsx-Protein_N-linked_glycosylation-Unnamed_0; mmc14.xlsx-Protein_N-linked_glycosylation-Unnamed_0; mmc15.xlsx-Protein_N-linked_glycosylation-Unnamed_0

Genes (647): ACTB ACTG1 ACTR2 ACTR3 ADAM17 ADAR AHNAK AHR AIF1 AKAP13 AKAP9 AKIRIN2 ANP32B ANXA1 ANXA2 ARF1 ARF4 ARID4B ARID5A ARID5B ASH1L ATF3 ATF4 ATF7IP ATP2B1 ATRAID ATRX AURKAIP1 B2M BACH1 BANK1 BATF BAZ1A BCL11B BCLAF1 BHLHE40 BID BIRC3 BOD1L1 BPTF BRD2 BST2 BTG1 BTG2 BTN3A2 BUD31 C5AR1 CALM1 CALM2 CALM3 CALR CARD16 CASP4 CAST CBX3 CCDC85B CCL20 CCL3 CCL3L3 CCL4 CCL4L2 CCL5 CCND2 CCND3 CCNI CCNK CCNL1 CCR1 CCR7 CD14 CD160 CD2 CD27 CD36 CD38 CD3D CD3E CD40 CD44 CD6 CD63 CD74 CD83 CDC42 CDK11B CDKN1C CEBPB CEBPZ CELF2 CFLAR CHCHD2 CHD1 CHD3 CIB1 CIRBP CITED2 CLEC7A CLK1 CLU CNBP CNN2 CNPY2 COMMD6 CPEB4 CREG1 CREM CRIP1 CSDE1 CSRNP1 CST3 CST7 CSTA CTSA CTSC CTSD CUX1 CX3CR1 CXCL10 CXCR4 CYBA CYBB CYCS CYP1B1 CYRIB DAZAP2 DDIT3 DDIT4 DDX21 DDX3X DDX5 DEK DERL1 DERL3 DIP2A DNAJA1 DNAJB6 DNMT1 DRAP1 DTX3L DUSP1 DUSP2 DUSP5 DUSP6 EAF2 EDF1 EEF1A1 EEF2 EGR1 EIF1 EIF2AK2 EIF3A EIF3D EIF3E EIF3H EIF3K EIF4A2 EIF4B EIF4G2 EIF4H EIF5 EIF5A EIF5B ELF1 ELOC ENO1 ENSA EPC1 EREG ERLEC1 ERN1 ERP29 ETS1 EWSR1 EZR FAU FCER1G FCER2 FCGR1A FCN1 FFAR2 FGR FKBP1A FKBP8 FLNA FLT3LG FOS FOSB FOXP1 FPR1 FUS G3BP2 GADD45B GAPDH GBP1 GBP5 GLIPR2 GMFG GNAI2 GNAS GOLGB1 GPBAR1 GPBP1 GPR183 GPSM3 GPX1 GRB2 GRN GSTP1 GZMA GZMB H1-10 H1-4 H2AJ H2AZ2 H3-3A H3-3B H4C3 HCLS1 HERPUD1 HES4 HIF1A HINT1 HLA-A HLA-B HLA-DPA1 HLA-DPB1 HLA-DRB1 HLA-E HLA-F HMGA1 HMGB1 HMGB2 HMGN1 HNRNPA0 HNRNPA1 HNRNPA2B1 HNRNPA3 HNRNPC HNRNPD HNRNPDL HNRNPF HNRNPH1 HNRNPK HNRNPM HNRNPU HOPX HP1BP3 HSP90AA1 HSP90AB1 HSP90B1 HSPA5 HSPA8 HSPB1 HSPD1 HSPE1 ID2 IER2 IER5 IFI16 IFI27 IFI6 IFIH1 IFNA1 IFNA14 IFNA2 IFNA8 IFNB1 IFNG IFRD1 IK IKZF3 IL1B IL4R IL6 IL7R IQGAP1 IRF1 IRF7 IRF8 ISG15 ITGAX ITGB2 ITM2A ITM2B ITM2C JMJD1C JMJD6 JTB JUN JUNB JUND KDM6B KLF10 KLF2 KLF3 KLF4 KLF6 KMT2E LAG3 LCK LCP2 LDLR LGALS3 LILRA5 LILRB2 LITAF LMNA LRPAP1 LRRFIP1 LSM7 LTB LY96 LYAR LYN MAFB MAGOH MAP3K2 MBNL1 MBP MDM4 MEF2C MIER1 MIF MNDA MORF4L1 MSN MTDH MTPN MYADM MYC MYCBP2 MYDGF MZB1 N4BP2L2 NACA NAMPT NCF1 NCOA7 NDUFA13 NEDD8 NFIL3 NFKB1 NFKBIA NFKBID NFKBIZ NLRP3 NMI NPM1 NR4A2 NUB1 NUCKS1 NUCLEOLIN NUP214 OAS1 OAS2 OAS3 OASL OAZ1 PA2G4 PABPC1 PABPC4 PARK7 PARP14 PARP9 PCBP2 PCNA PDE4B PEBP1 PECAM1 PELI1 PFDN5 PFN1 PGAM1 PHACTR1 PIM1 PIM2 PLAC8 PLK3 PLSCR1 PMAIP1 POLR2K POLR2L POU2AF1 POU2F2 PPP1CA PPP1CB PPP1CC PPP1R15A PPP1R2 PPP2CA PPP2R5C PRDM1 PRDM2 PRDX1 PRDX5 PRELID1 PRKCB PRMT2 PSAP PSMA2 PSMA3 PSMA4 PSMA5 PSMA7 PSMB1 PSMB10 PSMB3 PSMB6 PSMB8 PSMB9 PSMC3 PSMD4 PSMD8 PSME1 PSME2 PTGER4 PTGES3 PTGS2 PTPN6 PTPRC PTTG1 PYCARD PYHIN1 RAB29 RAC1 RAC2 RAD23A RALY RAN RAP1B RBM25 RBM3 RBM39 RBM8A RBMX RBX1 REL RFC1 RGCC RGS2 RHOA RHOG RHOH RIGI RIPK2 RNF125 RNF19A RPL10 RPL10A RPL11 RPL12 RPL13 RPL13A RPL14 RPL15 RPL17 RPL18 RPL18A RPL19 RPL21 RPL22 RPL23 RPL23A RPL24 RPL26 RPL27 RPL27A RPL28 RPL29 RPL3 RPL30 RPL31 RPL32 RPL34 RPL35 RPL35A RPL36 RPL36A RPL37 RPL37A RPL38 RPL39 RPL4 RPL41 RPL5 RPL6 RPL7 RPL7A RPL8 RPL9 RPLP0 RPLP1 RPLP2 RPS10 RPS11 RPS12 RPS13 RPS14 RPS15 RPS15A RPS16 RPS17 RPS18 RPS19 RPS2 RPS20 RPS21 RPS23 RPS24 RPS25 RPS26 RPS27 RPS27A RPS27L RPS28 RPS29 RPS3 RPS3A RPS4X RPS4Y1 RPS5 RPS6 RPS7 RPS8 RPS9 RPSA RSAD2 RTF1 RUNX3 RYBP S100A11 S100A12 S100A8 S100A9 SAMSN1 SAP18 SCAND1 SCARB2 SDCBP SERBP1 SERP1 SERPINA1 SERPINB2 SERPINB9 SERPING1 SET SETX SF1 SF3B1 SFPQ SGK1 SKIL SLC11A1 SLC38A2 SLIRP SLTM SMCHD1 SMG1 SNX3 SOCS3 SOD1 SOD2 SON SP100 SPI1 SPIB SPN SPON2 SQSTM1 SRGN SRP9 SRSF10 SRSF2 SRSF3 SRSF5 SRSF7 SSB STAT1 STAT3 STK4 SUB1 SUMO1 SUMO2 TAF1D TAPBP TAX1BP1 TCF25 TCF7L2 TCL1A TCOF1 TGFB1 TIMP1 TLE4 TMBIM6 TMED10 TMED2 TMEM59 TMSB4X TNF TNFAIP3 TNFRSF1B TNFSF10 TNRC6B TOB1 TOP1 TPR TRA2A TRA2B TRIB1 TRIM22 TRMT112 TSC22D3 TSPO TXN TXNIP TYROBP UBA52 UBB UBC UBE2D3 UBE2J1 UBE2L3 UBE2L6 UBE2N UBXN1 UPF2 USP15 USP16 VIM WARS1 XBP1 XCL2 XRN1 YBX1 YTHDC1 YTHDF2 YWHAB YWHAE YWHAQ YWHAZ ZBP1 ZEB2 ZFP36 ZFP36L1 ZFP36L2 ZNF331 ZRANB2
Column: mmc13.xlsx-Regulation_of_macromolecule_met-Unnamed_0; mmc16.xlsx-Regulation_of_macromolecule_met-Unnamed_0; mmc14.xlsx-Regulation_of_macromolecule_met-Unnamed_0; mmc15.xlsx-Regulation_of_macromolecule_met-Unnamed_0

Genes (254): ACTG1 ACTR2 ACTR3 ADAM17 ADAR AIF1 ANXA1 ANXA2 ARF1 ARID5B ASAH1 B2M BATF BCLAF1 BIRC3 BST2 CAPZA1 CARD16 CASP4 CCL20 CCL3 CCL3L3 CCL4 CCL4L2 CCL5 CCR1 CCR7 CD14 CD27 CD36 CD38 CD40 CD44 CD70 CD74 CDC42 CEBPB CFL1 CIB1 CNN2 CORO1A CSF3R CX3CR1 CXCL10 CXCL16 CXCL2 CXCL3 CXCL8 CXCR4 CYBA DDOST DUSP1 EGR1 EIF2AK2 EIF4A2 ELF1 EREG ETS1 EVL FCER1G FCER2 FCGR1A FLT3LG FOS FPR1 GAPDH GBP1 GBP2 GBP4 GBP5 GRB2 GSTO1 GSTP1 HCLS1 HIF1A HLA-A HLA-B HLA-C HLA-DPA1 HLA-DPB1 HLA-DQA1 HLA-DRA HLA-DRB1 HLA-DRB5 HLA-E HLA-F HNRNPA2B1 HNRNPDL HNRNPF HNRNPU HSP90AA1 HSP90AB1 HSP90B1 HSPA5 HSPA8 IFI16 IFI27 IFI35 IFI6 IFIH1 IFIT1 IFIT2 IFIT3 IFITM1 IFITM2 IFITM3 IFNA1 IFNA14 IFNA2 IFNA8 IFNB1 IFNG IL1B IL1RN IL2RG IL32 IL4R IL6 IL7R IRF1 IRF7 IRF8 ISG15 ISG20 ITGAX ITGB1 ITGB2 JAK1 JUN JUNB JUND KLF2 KLF4 LAPTM5 LCP1 LTB MCL1 MIF MNDA MSN MT2A MX1 MX2 MYC NDUFA13 NFIL3 NFKB1 NFKBIA NMI NUB1 NUCLEOLIN OAS1 OAS2 OAS3 OASL P4HB PARP14 PARP9 PDIA3 PELI1 PIM1 PLP2 PLSCR1 PPIA PSMA2 PSMA3 PSMA4 PSMA5 PSMA7 PSMB1 PSMB10 PSMB3 PSMB6 PSMB8 PSMB9 PSMC3 PSMD4 PSMD8 PSME1 PSME2 PTGS2 PTPN6 PTPN7 PTPRC PYCARD PYHIN1 RAP1B RBMX RBX1 REL RHOA RIGI RIPK2 RNMT RPL13A RPL3 RPLP0 RPS16 RPS27A RPS3 RSAD2 SAMHD1 SEC61A1 SELPLG SERPINB2 SKIL SKP1 SLC11A1 SLC25A5 SOCS3 SOD1 SOD2 SP100 SPI1 SQSTM1 SRM SRSF3 SRSF7 STAT1 STAT3 STXBP2 SUMO1 SYNGR1 TALDO1 TAX1BP1 TCL1A TIMP1 TLE4 TMSB4X TNF TNFAIP3 TNFRSF13C TNFRSF17 TNFRSF1B TNFSF13B TPR TRIM22 TUBA1B UBA52 UBB UBC UBE2N VIM XAF1 XBP1 XCL2 YBX1 YTHDF2 YWHAZ ZBP1 ZC3H15 ZFP36 ZFP36L1 ZFP36L2
Column: mmc13.xlsx-Response_to_cytokine-Unnamed_0; mmc16.xlsx-Response_to_cytokine-Unnamed_0; mmc14.xlsx-Response_to_cytokine-Unnamed_0; mmc15.xlsx-Response_to_cytokine-Unnamed_0

Genes (46): ATF3 ATF4 CALR CASP4 CEBPB CLU CXCL8 DDIT3 DDX3X DERL1 DERL3 DNAJB11 DNAJB9 EEF2 EIF2AK2 ERLEC1 ERN1 ERP29 ERP44 HERPUD1 HM13 HSP90B1 HSPA5 JUN LMNA MANF MYDGF P4HB PARK7 PDIA3 PDIA4 PDIA6 PMAIP1 PPP1R15A RHBDD2 SDF2L1 SEC61B SERP1 SSR1 TLN1 TMBIM6 UBE2J1 UBXN1 UBXN4 UFC1 XBP1
Column: mmc13.xlsx-Response_to_endoplasmic_reticul-Unnamed_0; mmc16.xlsx-Response_to_endoplasmic_reticul-Unnamed_0; mmc14.xlsx-Response_to_endoplasmic_reticul-Unnamed_0; mmc15.xlsx-Response_to_endoplasmic_reticul-Unnamed_0

Genes (62): ADAM17 ADM AGTRAP AQP3 BACH1 CARD16 CD38 CFLAR CHCHD2 CITED2 CST3 CXCR4 CYBA CYBB DDIT4 EGR1 ELOC ENO1 ETS1 HIF1A HP1BP3 HSP90B1 LDHA LMNA MDM4 MT-CYB MT-ND4 MT-ND5 MYC NR4A2 P4HB PKM PLK3 PMAIP1 PSMA2 PSMA3 PSMA4 PSMA5 PSMA7 PSMB1 PSMB10 PSMB3 PSMB6 PSMB8 PSMB9 PSMC3 PSMD4 PSMD8 PSME1 PSME2 PTGS2 RBX1 RGCC RHOA RPS27A TGFB1 TMBIM6 UBA52 UBB UBC UCP2 ZFP36L1
Column: mmc13.xlsx-Response_to_hypoxia-Unnamed_0; mmc16.xlsx-Response_to_hypoxia-Unnamed_0; mmc14.xlsx-Response_to_hypoxia-Unnamed_0; mmc15.xlsx-Response_to_hypoxia-Unnamed_0

Genes (484): ABCF1 ACTB ACTG1 ACTR2 ACTR3 ADAM17 ADAR ADGRE5 ADM AGTRAP AIF1 AKIRIN2 ALOX5AP ANXA1 ANXA2 ANXA5 APOBEC3A APOBEC3C AQP3 ARF4 ARID5A ASH1L ATF3 ATF4 ATOX1 ATP2B1 ATRX B2M BACH1 BATF BCL2A1 BCLAF1 BID BIRC3 BOD1L1 BST2 BTG2 C5AR1 CALR CAPZA1 CAPZB CARD16 CASP4 CBX3 CCL20 CCL3 CCL3L3 CCL4 CCL4L2 CCL5 CCNK CCR1 CCR7 CD14 CD160 CD27 CD36 CD38 CD40 CD44 CD48 CD55 CD59 CD6 CD74 CD83 CDC42 CEBPB CFD CFLAR CFP CHCHD2 CIB1 CIRBP CITED2 CLEC7A CLIC1 CLU CNN2 CORO1A COTL1 CPEB4 CRIP1 CSF3R CST3 CST7 CTSC CX3CR1 CXCL10 CXCL16 CXCL2 CXCL3 CXCL8 CXCR4 CYBA CYBB CYCS CYP1B1 DDIT3 DDIT4 DDX21 DDX3X DDX5 DEK DERL1 DERL3 DNAJA1 DNAJB11 DNAJB6 DNAJB9 DNAJC15 DTX3L DUSP1 DUSP6 EEF2 EGR1 EIF2AK2 ELOC ENO1 EREG ERLEC1 ERN1 ERP29 ERP44 ETS1 EVL EZR FAU FCER1G FCGR1A FCN1 FFAR2 FGL2 FGR FLNA FOS FOXP1 FPR1 FUS G3BP2 GABARAP GADD45B GAPDH GBP1 GBP2 GBP4 GBP5 GNAS GNG2 GNLY GPSM3 GPX1 GPX4 GRB2 GRN GSTP1 GZMB GZMM H3-3A H3-3B H4C3 HBA1 HBA2 HBB HERPUD1 HIF1A HLA-A HLA-B HLA-C HLA-DPA1 HLA-DPB1 HLA-DQA1 HLA-DRA HLA-DRB1 HLA-DRB5 HLA-E HLA-F HM13 HMGA1 HMGB1 HMGB2 HMGN1 HNRNPA0 HNRNPA1 HNRNPD HNRNPK HNRNPM HP1BP3 HSP90AA1 HSP90AB1 HSP90B1 HSPA5 HSPA8 HSPB1 HSPD1 HSPE1 ICAM3 ID2 IER3 IER5 IFI16 IFI27 IFI35 IFI44L IFI6 IFIH1 IFIT1 IFIT2 IFIT3 IFITM1 IFITM2 IFITM3 IFNA1 IFNA14 IFNA2 IFNA8 IFNB1 IFNG IGLL5 IL1B IL1RN IL32 IL4R IL6 IRF1 IRF7 IRF8 ISG15 ISG20 ITGAL ITGAX ITGB1 ITGB2 JAK1 JCHAIN JMJD1C JUN KDM6B KLF10 KLF2 KLF4 KLRD1 KLRG1 LAG3 LCK LCP2 LDHA LDLR LGALS1 LGALS3 LGALS3BP LILRA5 LILRB2 LMAN1 LMNA LSP1 LY86 LY96 LYAR LYN LYZ MACF1 MANF MAP3K2 MCL1 MDM4 MEF2C MGST1 MIF MNDA MORF4L1 MPEG1 MSRB1 MT-ATP6 MT-CO1 MT-CO2 MT-CYB MT-ND1 MT-ND3 MT-ND4 MT-ND5 MT-ND6 MT2A MTSS1 MX1 MX2 MYC MYDGF MYL12A NABP1 NAMPT NCF1 NCOA7 NDUFA6 NDUFB4 NDUFS8 NFKB1 NFKBIA NFKBID NFKBIZ NLRP3 NMI NPM1 NR4A2 NT5C3A NUB1 NUCKS1 NUP214 OAS1 OAS2 OAS3 OASL P4HB PABPC4 PARK7 PARP14 PARP9 PCBP2 PCNA PDIA3 PDIA4 PDIA6 PECAM1 PIK3AP1 PKM PLAC8 PLEK PLK3 PLSCR1 PMAIP1 POLR2K POLR2L PPP1CA PPP1R15A PRDM1 PRDX1 PRDX4 PRDX5 PRF1 PRKCB PSAP PSMA2 PSMA3 PSMA4 PSMA5 PSMA7 PSMB1 PSMB10 PSMB3 PSMB6 PSMB8 PSMB9 PSMC3 PSMD4 PSMD8 PSME1 PSME2 PTGER4 PTGES3 PTGS2 PTPN6 PTPRC PTTG1 PYCARD PYHIN1 RAC1 RAD23A RBX1 REL RFC1 RGCC RHBDD2 RHOA RHOB RHOC RIGI RIPK2 RNASE2 RNASE6 RNF125 ROMO1 RPA3 RPL13A RPL26 RPL30 RPL39 RPS19 RPS27A RPS27L RPS3 RSAD2 RSL1D1 S100A12 S100A8 S100A9 SAMHD1 SDCBP SDF2L1 SEC61A1 SEC61B SERP1 SERPINA1 SERPINB2 SERPINB9 SERPING1 SETX SFPQ SGK1 SH3GLB1 SHISA5 SKIL SKP1 SLAMF7 SLC11A1 SLC38A2 SMCHD1 SMG1 SOCS3 SOD1 SOD2 SP100 SPN SPON2 SQSTM1 SSR1 STAT1 STAT3 STK4 STXBP2 SUMO1 SYF2 TAP1 TGFB1 TIMP1 TLN1 TMBIM6 TMSB4X TNF TNFAIP3 TNFAIP6 TNFRSF1B TOMM7 TPR TPT1 TRA2B TREM1 TRIB1 TRIM22 TSC22D3 TSPO TUBB TUBB4B TXN TXNIP TYROBP UBA52 UBB UBC UBE2D3 UBE2J1 UBE2L6 UBE2N UBXN1 UBXN4 UCP2 UFC1 UPP1 USP15 USP16 VAMP8 VIM VPS13C XAF1 XBP1 XCL2 YBX1 YTHDF2 YWHAE YWHAZ ZBP1 ZEB2 ZFP36 ZFP36L1 ZFP36L2
Column: mmc13.xlsx-Response_to_stress-Unnamed_0; mmc16.xlsx-Response_to_stress-Unnamed_0; mmc14.xlsx-Response_to_stress-Unnamed_0; mmc15.xlsx-Response_to_stress-Unnamed_0

Genes (84): ADAR APOBEC3A APOBEC3C ARF1 BIRC3 BST2 CCL4 CCL5 CD40 CFL1 CLU CXCL10 CXCR4 DDIT4 DDX21 DDX3X DTX3L EEF1G EIF2AK2 ENO1 FGL2 FGR FLNA GBP1 HMGA1 HSPB1 IFI16 IFI27 IFI44 IFI44L IFI6 IFIH1 IFIT1 IFIT2 IFIT3 IFITM1 IFITM2 IFITM3 IFNA1 IFNA14 IFNA2 IFNA8 IFNB1 IFNG IL1B IL6 IRF1 IRF7 ISG15 ISG20 ITGAX MX1 MX2 NLRP3 NPC2 NT5C3A OAS1 OAS2 OAS3 OASL PARP9 PCBP2 PIM2 PLSCR1 PMAIP1 PRF1 PSMA2 PTPRC PYCARD RIGI RNASE2 RNASE6 RNF125 RPS15A RSAD2 SAMHD1 SPON2 STAT1 STMN1 TNF TNFAIP3 TPT1 TRIM22 USP15
Column: mmc13.xlsx-Response_to_virus-Unnamed_0; mmc16.xlsx-Response_to_virus-Unnamed_0; mmc14.xlsx-Response_to_virus-Unnamed_0; mmc15.xlsx-Response_to_virus-Unnamed_0

Genes (165): ABCF1 ATF4 AURKAIP1 BANK1 BTG2 CALR CCL5 CIRBP CNBP CPEB4 DDX3X EEF1A1 EEF1B2 EEF1D EEF1G EEF2 EIF1 EIF2AK2 EIF2S2 EIF3A EIF3D EIF3E EIF3F EIF3G EIF3H EIF3J EIF3K EIF3L EIF3M EIF4A2 EIF4B EIF4G2 EIF4H EIF5 EIF5A EIF5B ELOC FAU GADD45GIP1 GAPDH GZMB HNRNPD HSPB1 IL6 MAGOH MRPL54 MTPN MYC NACA NPM1 NUCLEOLIN PA2G4 PABPC1 PABPC4 PPA1 PPP1CA PPP1R15A RBM3 RBM8A RGS2 RHOA RPL10 RPL10A RPL11 RPL12 RPL13 RPL13A RPL14 RPL15 RPL17 RPL18 RPL18A RPL19 RPL21 RPL22 RPL22L1 RPL23 RPL23A RPL24 RPL26 RPL27 RPL27A RPL28 RPL29 RPL3 RPL30 RPL31 RPL32 RPL34 RPL35 RPL35A RPL36 RPL36A RPL36AL RPL37 RPL37A RPL38 RPL39 RPL4 RPL41 RPL5 RPL6 RPL7 RPL7A RPL8 RPL9 RPLP0 RPLP1 RPLP2 RPS10 RPS11 RPS12 RPS13 RPS14 RPS15 RPS15A RPS16 RPS17 RPS18 RPS19 RPS2 RPS20 RPS21 RPS23 RPS24 RPS25 RPS26 RPS27 RPS27A RPS27L RPS28 RPS29 RPS3 RPS3A RPS4X RPS4Y1 RPS5 RPS6 RPS7 RPS8 RPS9 RPSA RRBP1 RSL24D1 SERP1 SRP9 STAT3 TCOF1 TMA7 TNF TNRC6B TOB1 TPR TRMT112 UBA52 USP16 VIM WARS1 XRN1 YBX1 YTHDF2 ZC3H15 ZFP36 ZFP36L1 ZFP36L2
Column: mmc13.xlsx-Translation-Unnamed_0; mmc16.xlsx-Translation-Unnamed_0; mmc14.xlsx-Translation-Unnamed_0; mmc15.xlsx-Translation-Unnamed_0

Genes (45): ADAR BST2 EGR1 GBP2 HLA-A HLA-B HLA-C HLA-E HLA-F HSP90AB1 IFI27 IFI35 IFI6 IFIT1 IFIT2 IFIT3 IFITM1 IFITM2 IFITM3 IFNA1 IFNA14 IFNA2 IFNA8 IFNB1 IRF1 IRF7 IRF8 ISG15 ISG20 JAK1 MX1 MX2 OAS1 OAS2 OAS3 OASL PSMB8 PTPN6 RSAD2 SAMHD1 SP100 STAT1 XAF1 YTHDF2 ZBP1
Column: mmc13.xlsx-Type_I_interferon_signaling_pat-Unnamed_0; mmc16.xlsx-Type_I_interferon_signaling_pat-Unnamed_0; mmc14.xlsx-Type_I_interferon_signaling_pat-Unnamed_0; mmc15.xlsx-Type_I_interferon_signaling_pat-Unnamed_0

Genes (479): ACTB ACTG1 ADAM28 ALG5 ANKRD12 ANKRD28 ANXA2 AQP3 ARF4 ARGLU1 ARHGDIB ARID4B ARL4A ARPC3 ATF4 ATOX1 ATP2B1 ATP5F1A ATP5F1B ATP5F1D ATP5F1E ATP5IF1 ATP5MC3 ATP5ME ATP5MF ATP5MG ATP5MJ ATP5MK ATP5PF ATP6V0B ATP6V1G1 ATRAID AURKAIP1 B2M BANK1 BCLAF1 BIRC3 BSG BST2 BTF3 BTG1 C12orf75 CALHM6 CALM2 CALR CCNI CD22 CD27 CD37 CD38 CD44 CD48 CD52 CD55 CD59 CD69 CD74 CD79A CD79B CD83 CDC42 CHCHD2 CHMP1B CIRBP CITED2 CLIC1 CLPTM1L CNPY2 COMMD6 COPE COX4I1 COX5A COX5B COX6A1 COX6B1 COX6C COX7A2 COX7B COX7C COX8A COXFA4 CRELD2 CRIP1 CTSS CUTA CXCR3 CXCR4 CYBA CYTIP DAD1 DDOST DDX21 DDX24 DDX5 DERL1 DERL3 DNAJB11 DNAJC15 DRAP1 DUSP1 DUSP5 DYNLL1 EAF2 EDF1 EEF1A1 EEF1B2 EEF1D EEF2 EIF1 EIF3E EIF4A2 EIF4B ELOB EMP3 ERGIC3 ERLEC1 ERN1 ERP29 EVI2B EZR FAM133B FAU FCER2 FKBP11 FKBP2 FNBP1 FOS FOSB FOXP1 FTH1 FUS GAPDH GGH GLRX GPR183 GPSM3 GUK1 H1-10 H1-2 H2AZ1 H2AZ2 H3-3A H3-3B H4C3 HERPUD1 HINT1 HLA-A HLA-B HLA-C HLA-DMA HLA-DMB HLA-DPA1 HLA-DPB1 HLA-DQA1 HLA-DQB1 HLA-DRA HLA-DRB1 HLA-DRB5 HLA-E HM13 HNRNPA0 HNRNPA1 HNRNPDL HNRNPK HSP90AB1 HSP90B1 HSPA5 HSPA8 HVCN1 IDH2 IDS IFI27 IFI27L2 IFI6 IGLL5 IL4R IRF8 ISG15 ISG20 ITGB1 ITGB7 ITM2C ITSN2 JCHAIN JMJD1C JPT1 JTB JUNB JUND KDELR2 KDM6B KLF3 KMT2E KRTCAP2 LAPTM5 LDHA LDHB LGALS1 LIMD2 LMAN1 LMAN2 LRPAP1 LRRFIP1 LSP1 LTB LY6E LY86 LYN MAN1A1 MANF MARCKS MCL1 MEF2C MIF MLEC MORF4L1 MS4A1 MT-ATP6 MT-CO1 MT-CO2 MT-CO3 MT-CYB MT-ND1 MT-ND2 MT-ND3 MT-ND4 MT-ND4L MT-ND5 MTDH MYADM MYDGF MYL6 MZB1 MZT2B N4BP2L2 NACA NAP1L1 NDUFA1 NDUFA11 NDUFA13 NDUFB11 NDUFB3 NDUFB4 NDUFB7 NDUFB8 NDUFC2 NDUFS5 NDUFS6 NDUFV2 NFKB1 NFKBIA NFKBID NOP10 NOP53 NPM1 NR4A2 NUCLEOLIN OAZ1 OST4 OSTC P4HB PABPC1 PCBP2 PDIA3 PDIA4 PDIA6 PEBP1 PFDN5 PFN1 PHACTR1 PIM2 PLAC8 PNISR PNRC1 POLR2L PPDPF PPIB PRDM1 PRDM2 PRDX1 PRDX4 PRDX5 PRELID1 PRKCB PRRC2C PSMB1 PSMB3 PSMB6 PSME1 PSME2 PTMA PTPRC RAB11FIP1 RABAC1 RACK1 RALGPS2 RASGEF1B RBM39 RBMX REEP5 REL RGS1 RHOB RIPOR2 RNASET2 RNMT ROMO1 RPL10 RPL10A RPL11 RPL12 RPL13 RPL13A RPL14 RPL15 RPL17 RPL18 RPL18A RPL19 RPL21 RPL22 RPL23 RPL23A RPL24 RPL26 RPL27 RPL27A RPL28 RPL29 RPL3 RPL30 RPL31 RPL32 RPL34 RPL35 RPL35A RPL36 RPL36A RPL36AL RPL37 RPL37A RPL38 RPL39 RPL4 RPL41 RPL5 RPL6 RPL7 RPL7A RPL8 RPL9 RPLP0 RPLP1 RPLP2 RPN1 RPN2 RPS10 RPS11 RPS12 RPS13 RPS14 RPS15 RPS15A RPS16 RPS17 RPS18 RPS19 RPS2 RPS20 RPS21 RPS23 RPS24 RPS25 RPS26 RPS27 RPS27A RPS27L RPS28 RPS29 RPS3 RPS3A RPS4X RPS4Y1 RPS5 RPS6 RPS7 RPS8 RPS9 RPSA RRBP1 RSL1D1 RSL24D1 SARAF SAT1 SDF2L1 SEC11C SEC61A1 SEC61B SEC61G SELENOS SELENOT SEPTIN7 SERF2 SERP1 SF1 SFPQ SH3BGRL3 SLC2A3 SMAP2 SNX2 SNX3 SON SPCS1 SPCS2 SPCS3 SPIB SRGN SRM SRRM1 SRSF5 SRSF7 SSR1 SSR2 SSR3 SSR4 STK17A STK17B STK4 SUB1 SYF2 TCL1A TCOF1 TECR TIMM8B TLE5 TMBIM6 TMED10 TMED2 TMED9 TMEM208 TMEM258 TMEM59 TMSB10 TMSB4X TNFRSF13C TNFRSF17 TNRC6B TOMM7 TPM3 TPT1 TRAM1 TRIB1 TSC22D3 TUBA1A TUBA1B TXN TXNDC11 TXNIP UBA52 UBALD2 UBE2G1 UBE2J1 UBL5 UBXN1 UQCR10 UQCRH UQCRQ VAMP2 VIM VOPP1 VPREB3 XBP1 YBX1 YPEL5 YWHAZ ZBP1 ZFP36 ZFP36L1 ZNF331
Column: mmc10.xlsx-PC1-Table_S9_Average_expression_of_the_top_500_genes_in_Principal_Component_PC_1_and_PC2_in_B_cells_Plasma_cells_Plasmablasts_Related_to_Figures_2C_S3_and_STAR_Methods
Caption: 2C and S3, see full lists of HVGs in Tables S6, S7, S8, and **S9**  Table S9. Average expression of the top 500 genes in Principal Component (PC) 1 and PC2 in B cells/Plasma cells/Plasmablasts, related to Figure 2C, S3 and STAR Methods

Genes (473): ACTB ACTG1 ADAR ANP32B AQP3 ARGLU1 ARHGDIB ARID4B ARID5B ARPC5L ATOX1 ATP1B3 ATP5F1E ATP5IF1 ATP5MC2 ATP5MC3 ATP5ME ATP5MF ATP5MJ ATP5MK ATP5PF B2M BST2 BTF3 CALR CBX3 CCDC59 CCL3 CCND2 CCNI CCNL1 CCR7 CD164 CD27 CD37 CD38 CD44 CD52 CD69 CD70 CD74 CD79A CD79B CFL1 CFLAR CHCHD2 CHMP1B CIRBP CLEC2D CLK1 COMMD6 COPE CORO1A COX17 COX4I1 COX5A COX5B COX6A1 COX6C COX7A2 COX7B COX7C COX8A CPEB4 CPNE5 CRIP1 CXCR4 CYBA CYCS DDIT3 DDX21 DDX24 DDX5 DERL3 DNAJA1 DNAJC15 DRAP1 DUSP1 DUSP2 DUT EAF2 EDF1 EEF1A1 EEF1B2 EEF1D EEF2 EIF1 EIF2AK2 EIF2S2 EIF3E EIF3F EIF3K EIF3L EIF4A2 EIF4B EIF5A EIF5B ELF1 ELL2 ELOB ELOC ENO1 EPSTI1 ERH ERLEC1 ERP29 ERP44 EVI2B FAU FKBP2 FOS FOSB FTH1 FTL GADD45B GADD45GIP1 GNAS GNG5 GNLY GPBP1 H1-2 H1-3 H1-4 H2AC14 H2AZ1 H3-3A H4C3 HBA1 HBA2 HBB HERPUD1 HINT1 HLA-A HLA-B HLA-C HLA-DPA1 HLA-DPB1 HLA-DQA1 HLA-DRA HLA-DRB1 HLA-E HMGB1 HMGB2 HMGN2 HNRNPA1 HNRNPA2B1 HNRNPA3 HNRNPC HNRNPD HNRNPDL HNRNPM HNRNPU HSP90AA1 HSP90AB1 HSP90B1 HSPA5 HSPA8 HSPD1 HSPE1 IER2 IFI16 IFI27 IFI35 IFI44 IFI44L IFI6 IFIT3 IFITM1 IFRD1 IGL IGLL5 IRF1 IRF7 ISG15 ISG20 ITGB7 ITM2C JCHAIN JPT1 JUN JUNB KLF3 KLF6 LAP3 LAPTM5 LGALS1 LMAN1 LMAN2 LRRFIP1 LTB LY6E MAN1A1 MANF MRPL52 MS4A1 MT-ATP6 MT-CO1 MT-CO2 MT-CO3 MT-CYB MT-ND1 MT-ND2 MT-ND3 MT-ND4 MT-ND4L MT-ND5 MT-ND6 MTDH MX1 MYDGF MZB1 NACA NAP1L1 NASP NCF1 NDUFA1 NDUFA13 NDUFA3 NDUFB1 NDUFB11 NDUFB4 NDUFB8 NDUFS5 NDUFS6 NFKBIA NKG7 NMI NOP10 NOP53 NOP58 NR4A2 NT5C3A NUCB1 NUCLEOLIN OAZ1 OSTC P4HB PABPC4 PARP14 PCLAF PCNA PDIA3 PDIA4 PDIA6 PET100 PFDN5 PFN1 PIM1 PIM2 PIM3 PLAC8 PLPP5 PLSCR1 PMAIP1 POLR2L POMP POU2AF1 PPA1 PPIA PPIB PPIG PPP1R15A PRDX1 PRDX4 PRKCB PRPF38B PRRC2C PSMA2 PSMA4 PSMA7 PSMB3 PSMB8 PSMB9 PSME1 PSME2 PTGES3 PTMA PTTG1 RABAC1 RACK1 RBM25 RBM3 RBM39 RBM8A RBX1 RFC1 RGCC RGS1 RGS16 RGS2 RHOB RHOH RNASE6 RNF19A RNF213 RPA3 RPL10 RPL10A RPL11 RPL12 RPL13 RPL13A RPL14 RPL15 RPL18 RPL18A RPL19 RPL21 RPL22 RPL22L1 RPL23 RPL23A RPL24 RPL26 RPL27 RPL27A RPL28 RPL29 RPL3 RPL30 RPL31 RPL32 RPL34 RPL35 RPL35A RPL36 RPL36A RPL36AL RPL37 RPL37A RPL38 RPL39 RPL4 RPL41 RPL5 RPL6 RPL7 RPL7A RPL8 RPL9 RPLP0 RPLP1 RPLP2 RPN2 RPS10 RPS11 RPS12 RPS13 RPS14 RPS15 RPS15A RPS16 RPS17 RPS18 RPS19 RPS2 RPS20 RPS21 RPS23 RPS24 RPS25 RPS26 RPS27 RPS27A RPS27L RPS28 RPS29 RPS3 RPS3A RPS4X RPS4Y1 RPS5 RPS6 RPS7 RPS8 RPS9 RPSA RRBP1 RSRC2 S100A10 S100A4 S100A6 SAMD9L SAP18 SARAF SCARB2 SDF2L1 SEC61G SEC62 SELENOT SELL SERBP1 SERF2 SET SF3B2 SH3BGRL3 SLC25A6 SMC4 SMCHD1 SNRPB2 SNRPD1 SNRPG SNU13 SNX3 SON SP100 SPCS2 SPCS3 SRGN SRP14 SRRM1 SRRM2 SRSF10 SRSF2 SRSF3 SRSF5 SRSF7 SSR3 SSR4 STAT1 STK17A STMN1 SUB1 TAF1D TAGLN2 TAP1 TBCA TCL1A TLE4 TLE5 TMA7 TMBIM6 TMED9 TMEM258 TMSB10 TMSB4X TNFRSF17 TNFSF10 TOMM7 TOP1 TOR3A TPT1 TRA2B TRIB1 TSC22D3 TUBA1B TUBA4A TUBB TXN TXNDC5 TXNIP U2SURP UBA52 UBALD2 UBB UBC UBE2L6 UBL5 UBXN4 UCP2 UPF2 UQCRFS1 UQCRH UQCRQ VIM XAF1 XBP1 YPEL5 YWHAE ZC3H15 ZFP36 ZFP36L2 ZNF331
Column: mmc10.xlsx-PC2-Unnamed_0

Genes (488): ACTB ACTG1 ADM AHNAK AIF1 ALOX5AP ANKRD22 ANKRD28 ANXA1 ANXA5 AP1S2 APOBEC3A APOL6 ARHGDIB ARID4B ARL6IP4 ARPC2 ASAH1 ATF3 ATOX1 ATP2B1 ATP5F1E ATP5MC2 ATP5MC3 ATP5MF ATP5MG ATP5MK ATP6V0E1 B2M BAZ1A BCL2A1 BID BLOC1S1 BLVRA BLVRB BRD2 BST2 BTF3 BTG1 C5AR1 CALHM6 CALM3 CAPG CARD16 CASP4 CCL3 CCL3L3 CCL4 CCL4L2 CCNI CCNL1 CCR1 CD14 CD302 CD36 CD37 CD40 CD44 CD52 CD53 CD55 CD63 CD69 CD83 CFD CFL1 CIRBP CLEC7A CLIC1 CLK1 CLU CMTM6 COMMD6 COTL1 COX5B COX7A2 COX7B COX7C COXFA4L3 CREG1 CRIP1 CSDE1 CSF3R CST3 CSTA CTSA CTSD CTSS CXCL10 CXCL16 CXCL2 CXCL3 CXCL8 CYBA CYCS CYRIA DAZAP2 DDIT3 DDX3X DDX5 DNAJA1 DUSP1 DUSP2 DUSP6 EEF1A1 EEF1B2 EEF1D EEF2 EGR1 EIF1 EIF3E EIF3F EIF3H EIF3L EIF4B EIF4G2 ENO1 EPSTI1 EREG EVI2B FAM133B FAU FCER1G FCGR1A FCGR3A FCN1 FFAR2 FGL2 FKBP1A FLNA FOS FOSB FPR1 FTH1 FTL FXYD5 FYB1 G0S2 GABARAP GADD45B GAPDH GBP1 GBP2 GBP4 GBP5 GIMAP4 GIMAP7 GLIPR2 GMFG GNAI2 GNG2 GNG5 GPBAR1 GPX1 GPX4 GRN GSTP1 H1-10 H1-2 H2AJ H3-3A H3-3B HCLS1 HCST HINT1 HLA-A HLA-C HLA-DPA1 HLA-DPB1 HLA-DRA HLA-DRB1 HLA-DRB5 HLA-E HMGB2 HNRNPA1 HSP90AA1 ID2 IDS IER2 IER3 IFI16 IFI27 IFI27L2 IFI35 IFI44 IFI44L IFI6 IFIH1 IFIT1 IFIT2 IFIT3 IFITM3 IFNA1 IFNA14 IFNA2 IFNA8 IFNB1 IL1B IL1RN IL6 IRF1 IRF7 ISG15 ISG20 ITGAX ITGB1 ITGB2 ITM2B JMJD1C JUN JUNB KLF10 KLF2 KLF3 KLF4 KLF6 LAMTOR4 LAP3 LCP1 LCP2 LDLR LGALS1 LGALS2 LGALS3BP LILRA5 LRRFIP1 LST1 LY6E LYN LYPD2 LYZ MCL1 MNDA MPEG1 MS4A7 MSN MSRB1 MT-ATP6 MT-CO1 MT-CO2 MT-CO3 MT-CYB MT-ND1 MT-ND2 MT-ND3 MT-ND4 MT-ND5 MT2A MTSS1 MX1 MX2 MYADM MYL12A MYL12B MYL6 NABP1 NACA NAMPT NAP1L1 NBPF19 NCF1 NCOA7 NDUFA1 NDUFA13 NDUFA3 NDUFB8 NDUFB9 NEXN NFIL3 NFKBIA NFKBIZ NLRP3 NMI NOP53 NPC2 NPM1 OAS1 OASL OTUD1 PABPC1 PARP14 PCBP2 PECAM1 PFDN5 PFN1 PGD PHLDA1 PKM PLAAT4 PLAC8 PLBD1 PLEK PLIN2 PLSCR1 POMP POU2F2 PPA1 PPP1R15A PRDX5 PRPF38B PSAP PSMA4 PSMA7 PSMB3 PSMB9 PSME1 PSME2 PSTPIP2 PTMA PTP4A2 PTPRC PYCARD RAB5IF RAC1 RACK1 RAP1B RBM3 REL RETN RGCC RHOA RHOC RIGI RIPK2 RNASE2 RNF130 RNF213 ROMO1 RPL10 RPL10A RPL11 RPL12 RPL13 RPL13A RPL14 RPL15 RPL17 RPL18 RPL18A RPL19 RPL21 RPL22 RPL23 RPL23A RPL24 RPL26 RPL27 RPL27A RPL28 RPL29 RPL3 RPL30 RPL31 RPL32 RPL34 RPL35 RPL35A RPL36 RPL36A RPL36AL RPL37 RPL37A RPL38 RPL39 RPL4 RPL41 RPL5 RPL6 RPL7 RPL7A RPL8 RPL9 RPLP0 RPLP1 RPLP2 RPS10 RPS11 RPS12 RPS13 RPS14 RPS15 RPS15A RPS16 RPS17 RPS18 RPS19 RPS2 RPS20 RPS21 RPS23 RPS24 RPS25 RPS27 RPS27A RPS28 RPS29 RPS3 RPS3A RPS4X RPS4Y1 RPS5 RPS6 RPS7 RPS8 RPS9 RPSA RSAD2 RSRC2 RYBP S100A11 S100A12 S100A4 S100A6 S100A8 S100A9 SAMD9L SAMSN1 SARAF SAT1 SCO2 SEC11A SELL SERF2 SERP1 SERPINB9 SERPING1 SGK1 SH3BGRL SH3BGRL3 SLC11A1 SLC25A3 SLC25A5 SLC25A6 SMCHD1 SOCS3 SOD2 SQOR SRGN SRSF3 SSB STAT1 STXBP2 SUB1 SUMO2 TAGAP TAGLN2 TALDO1 TCF25 TKT TMA7 TMEM107 TMSB10 TMSB4X TNF TNFAIP3 TNFRSF1B TNFSF10 TNFSF13B TOMM7 TOP1 TPM3 TPT1 TRA2B TRIB1 TRIM22 TSPO TXN TYMP TYROBP UBA52 UBB UBC UBE2L6 UBL5 UQCRB VAMP5 VAMP8 VCAN VIM WARS1 WSB1 XAF1 YBX1 YME1L1 YWHAZ ZEB2 ZFP36 ZFP36L1
Column: mmc7.xlsx-PC1-Table_S6_Average_expression_of_the_top_500_genes_in_Principal_Component_PC_1_and_PC2_in_monocytes_Related_to_Figures_2C_S3_and_STAR_Methods
Caption: cells and B cells/PCs/PBs (Figures 2C and S3, see full lists of HVGs in **Tables S6**)  Table S6. Average expression of the top 500 genes in Principal Component (PC) 1 and PC2 in monocytes, related to Figures 2C, S3 and STAR Methods

Paper: PMC8957021 (part 2 of 4)
